Paper: PMC9929559 (part 4 of 6)
Source: Rummagene, which extracts columns of genes from supplementary tables. Genes are given as human symbols even where the study used another organism, and not in the table's order.

Column: NIHMS1870531-supplement-9.xlsx-Old_GTN_IPA-Unnamed_7
Caption: to the hallmarks of aging, such as protein homeostasis and senescence (Figure 6A and **Table S7**)
Genes (65): ADAMTS15, BCL2L11, CACNB3, CDH1, CDH5, CEBPB, COL1A1, COL3A1, COL4A1, COL4A2, COL5A3, CRHR2, CSNK2A2, CXCL12, DUSP2, EDNRA, ETS1, F2R, FZD10, GDPD1, GNA13, GUCY1A1, IGF1R, ITPK1, ITPKB, JUN, KCNMA1, KDR, MAP3K1, MAP3K5, MAP3K8, MAVS, MMP14, MRAS, MYH1, MYH10, MYL1, NCK2, NFAT5, NMRK2, PARP4, PIK3C2B, PIK3CA, PIKFYVE, PIM1, PLCL2, PLD1, PPARA, PPM1D, PPP1R3C, PRKAR1A, PRKCI, RALB, RARA, RHOJ, SDC4, THBD, TNK2, UBE2H, UTRN, VASP, VEGFA, WNT10B, WWTR1, YAP1

Column: NIHMS1870531-supplement-9.xlsx-Old_GTN_IPA-Unnamed_8
Caption: to the hallmarks of aging, such as protein homeostasis and senescence (Figure 6A and **Table S7**)
Genes (59): ARHGEF15, BIRC3, CDH5, CIART, COL3A1, COL4A2, COL5A3, CXCL12, DNMT3B, EDNRA, ELK3, F2R, FZD10, GDPD1, GNA13, GOT2, GUCY1A1, IGF1R, JAG1, JUN, KDR, LAMA4, MAP3K1, MAP3K5, MAP3K8, MAVS, MMP14, MRAS, MYH1, MYH10, MYH13, NCK2, NFAT5, NR1D1, PARP12, PECAM1, PIK3C2B, PIK3CA, PIKFYVE, PIM1, PLCL2, PLD1, PPARA, PPARGC1B, PPIP5K1, PPM1D, PPP1R3C, PRKAR1A, PRKCI, PTPN12, RALB, RHOJ, SCN2A, SMPD1, SNAI2, USP2, VASP, VEGFA, YAP1

Column: NIHMS1870531-supplement-9.xlsx-Old_GTN_IPA-Unnamed_9
Caption: to the hallmarks of aging, such as protein homeostasis and senescence (Figure 6A and **Table S7**)
Genes (50): CCND2, CNTNAP1, COL4A1, COL5A3, COL8A1, CSNK2A2, CXCL12, EDNRA, ETS1, F2R, FZD10, GDPD1, GNA13, GUCY1A1, JAG1, JUN, KDR, KMT2A, MAP3K1, MAP3K5, MAP3K8, MRAS, MYH1, MYH10, MYH13, MYH6, NCK2, NFAT5, PARP4, PDE10A, PECAM1, PIK3C2B, PIK3CA, PIKFYVE, PLCL2, PLD1, PLXNB1, PPARA, PPIP5K1, PPP1R16B, PRKAR1A, PRKCI, RALB, RARA, RHOJ, SLC9A2, SNAI2, TNK2, VEGFA, WNT10B

Column: NIHMS1870531-supplement-9.xlsx-Old_GTN_IPA-Unnamed_10
Caption: to the hallmarks of aging, such as protein homeostasis and senescence (Figure 6A and **Table S7**)
Genes (50): CDH1, COL4A2, COL8A1, DBP, EDNRA, EFNB1, FZD10, GNA13, GUCY1A1, JUN, LAMA4, MAP3K1, MAP3K5, MAP3K8, MCU, MMP14, MRAS, MYH1, MYH10, MYH13, MYH6, MYL1, NFAT5, PDE10A, PDE8A, PIK3C2B, PIK3CA, PIKFYVE, PLCL2, PPARA, PPIP5K1, PPP1R16B, PPP1R3C, PRKAR1A, PRKCI, PRPF38B, RALB, RARA, RHOJ, SDC4, SESN1, SLC27A3, SMPD1, SNAI2, SPRY1, TIMP4, UNC5B, VEGFA, WNT10B, YAP1

Column: NIHMS1870531-supplement-9.xlsx-Old_GTN_IPA-Unnamed_11
Caption: to the hallmarks of aging, such as protein homeostasis and senescence (Figure 6A and **Table S7**)
Genes (38): COL5A3, FZD10, GNA13, GUCY1A1, IGF1R, JUN, MAP3K1, MAP3K5, MCU, MMP14, MRAS, MYH10, MYH13, MYH6, MYL1, NCK2, NFAT5, PDE8A, PIK3C2B, PIK3CA, PLD1, PPIP5K1, PPP1R16B, PPP1R3C, PRKAR1A, PRKCI, PTPN12, RALB, RARA, RHOJ, SEMA6A, SIRT4, SLC27A3, SMPD1, SPHK2, TLE1, VEGFA, YAP1

Column: NIHMS1870531-supplement-9.xlsx-Old_GTN_IPA-Unnamed_12
Caption: to the hallmarks of aging, such as protein homeostasis and senescence (Figure 6A and **Table S7**)
Genes (35): COL8A1, GNA13, IGF1R, JUN, KDR, MAP3K8, MRAS, MYH10, MYH13, MYH6, MYL1, PARVB, PDE10A, PECAM1, PIK3C2B, PIK3CA, PLCL2, PLD1, PPP1R16B, PPP1R3C, PRKAR1A, PRKCI, PTPN12, RALB, RHOJ, RNGTT, SIRT4, SMPD1, SNAI2, TIMP4, TNK2, VCAN, VEGFA, WNT10B, YAP1

Column: NIHMS1870531-supplement-9.xlsx-Old_GTN_IPA-Unnamed_13
Caption: to the hallmarks of aging, such as protein homeostasis and senescence (Figure 6A and **Table S7**)
Genes (28): CXCL12, GUCY1A1, KDR, MAP3K1, MMP14, MRAS, MYH1, MYH6, MYL1, NFAT5, NFIL3, PDE8A, PIK3C2B, PIK3CA, PLD1, PPP1R3C, PRKAR1A, PRKCI, PTPN12, RALB, RHOJ, RNGTT, SNAI2, SSH2, VASP, VEGFA, WNT10B, WWTR1

Column: NIHMS1870531-supplement-9.xlsx-Old_GTN_IPA-Unnamed_14
Caption: to the hallmarks of aging, such as protein homeostasis and senescence (Figure 6A and **Table S7**)
Genes (25): EDNRA, JUN, MAP3K5, MRAS, MYH10, MYL1, NFAT5, NR1D1, PECAM1, PIK3C2B, PIK3CA, PLCL2, PPP1R3C, PRKAR1A, PRKCI, PTPN12, RALB, RARA, RNGTT, SNAI2, SSH2, VASP, VEGFA, WNT10B, YAP1

Column: NIHMS1870531-supplement-9.xlsx-Old_GTN_IPA-Unnamed_15
Caption: to the hallmarks of aging, such as protein homeostasis and senescence (Figure 6A and **Table S7**)
Genes (21): F2R, MAP3K5, MAP3K8, MYH13, MYL1, PDCD4, PDE10A, PER3, PIK3C2B, PIK3CA, PIKFYVE, PPARA, PRKAR1A, PRKCI, RALB, RHOJ, RNGTT, SSH2, TSC22D3, VEGFA, WNT10B

Column: NIHMS1870531-supplement-9.xlsx-Old_GTN_IPA-Unnamed_16
Caption: to the hallmarks of aging, such as protein homeostasis and senescence (Figure 6A and **Table S7**)
Genes (19): FZD10, MRAS, MYH6, NCK2, PDE8A, PIK3C2B, PIK3CA, PIKFYVE, PLCL2, PLD1, PPP1R3C, PRKAR1A, RALB, RHOJ, SDC4, SNAI2, SSH2, VASP, WNT10B

Column: NIHMS1870531-supplement-9.xlsx-Old_GTN_IPA-Unnamed_17
Caption: to the hallmarks of aging, such as protein homeostasis and senescence (Figure 6A and **Table S7**)
Genes (15): GNA13, MYL1, NFAT5, PIK3C2B, PIK3CA, PLCL2, PLD1, PRKAR1A, PRKCI, RHOJ, SSH2, SYNGAP1, VEGFA, WWTR1, ZFP36L1

Column: NIHMS1870531-supplement-9.xlsx-Old_GTN_IPA-Unnamed_18
Caption: to the hallmarks of aging, such as protein homeostasis and senescence (Figure 6A and **Table S7**)
Genes (15): JAG1, NFAT5, NRP1, PDE10A, PIK3CA, PPP1R3C, PRKAR1A, PRKCI, RALB, RHOJ, SYT7, TIAM2, VEGFA, WNT10B, YAP1

Column: NIHMS1870531-supplement-9.xlsx-Old_GTN_IPA-Unnamed_19
Caption: to the hallmarks of aging, such as protein homeostasis and senescence (Figure 6A and **Table S7**)
Genes (7): JUN, PDE10A, PDE8A, PIK3C2B, PRKAR1A, PRKCI, RALB

Column: NIHMS1870531-supplement-9.xlsx-Old_GTN_IPA-Unnamed_20
Caption: to the hallmarks of aging, such as protein homeostasis and senescence (Figure 6A and **Table S7**)
Genes (10): MMP14, PDE8A, PIK3C2B, PIK3CA, PRKCI, RALB, RBFOX2, RHOJ, SPHK2, UTS2R

Column: NIHMS1870531-supplement-9.xlsx-Old_GTN_IPA-Unnamed_21
Caption: to the hallmarks of aging, such as protein homeostasis and senescence (Figure 6A and **Table S7**)
Genes (9): MRAS, PIK3C2B, PIK3CA, PLCL2, PTPN12, RALB, RHOJ, UTS2R, VEGFA

Column: NIHMS1870531-supplement-9.xlsx-Old_GTN_IPA-Unnamed_22
Caption: to the hallmarks of aging, such as protein homeostasis and senescence (Figure 6A and **Table S7**)
Genes (6): PIK3C2B, PIK3CA, PLCL2, PLXNB1, RASGRF2, VEGFA

Column: NIHMS1870531-supplement-9.xlsx-Old_GTN_IPA-Unnamed_23
Caption: to the hallmarks of aging, such as protein homeostasis and senescence (Figure 6A and **Table S7**)
Genes (5): PIK3CA, PRKAR1A, PTPRK, RHOJ, WNT10B

Column: NIHMS1870531-supplement-9.xlsx-Old_GTN_IPA-Unnamed_24
Caption: to the hallmarks of aging, such as protein homeostasis and senescence (Figure 6A and **Table S7**)
Genes (5): PRKCI, RALB, SYNGAP1, VASP, YAP1

Column: NIHMS1870531-supplement-10.xlsx-Young_IPA_Output-Unnamed_4
Caption: housekeeping genes, including Gapdh and Rplp0, were significantly more variable with age across tissues (**Table S8**)
Genes (139): ABCB1, ABCG2, ABI2, ABLIM3, ACE, ACER3, ACKR3, ACSL4, ACTB, ADAMTS4, ADCYAP1R1, ADH1C, ADK, ADORA1, ADORA2A, ADRA1A, ADRB1, AGTR1, AHNAK, AKT2, ALDH1A1, AMD1, ANXA5, AOC3, AP2A2, APEX1, APH1A, APLN, ASH2L, BAK1, BCL10, BCL2L1, BCL6, BLNK, BMAL1, BMP4, BMP6, BRAT1, CACNB2, CCNE1, CD55, CDC25B, CDK17, CDKN1A, CEBPB, CHAC1, CHKA, CHST1, CITED2, COL1A1, COPS7A, COX10, CRADD, CRLS1, CSNK1G2, CXCR4, CYGB, CYP2U1, DARS1, DDX23, DHRS3, DNAJA1, DOK4, DOLK, DUSP8, DYRK1B, EDN1, EFNB1, EGR1, ELAVL1, ELK3, ENTPD7, EPHA4, EPM2A, ETS1, F3, FDFT1, FGF11, FOXO3, GCK, GCLM, GDPGP1, GHR, GLUL, GNG11, GNGT2, GOSR2, GPT, GSTA3, GTF2A1, HMOX1, IFIT3, IL1R1, IL33, IP6K2, ITGA1, ITGB6, JAK2, KCNH2, KPNA2, LRRC8C, LY96, MAP2K6, MAPK10, MAPK11, MAT2B, MICAL1, MITF, MMP13, MOB1A, MSMO1, MTHFD1L, NAMPT, NKX2-5, NT5C, NUB1, NXN, PAK4, PARP2, PDIA3, PGM2, PIK3C3, PNPLA7, POR, POT1, PPAT, PPCDC, PPP1R14C, PTGFR, PTGR2, RBBP7, RELA, RFC1, RPIA, TGFB1, TK2, TUBA8, UBTF, XBP1

Column: NIHMS1870531-supplement-10.xlsx-Young_IPA_Output-Unnamed_5
Caption: housekeeping genes, including Gapdh and Rplp0, were significantly more variable with age across tissues (**Table S8**)
Genes (150): ABCG2, ACE, ACKR4, ACSL4, ACTB, ACTG1, ADAMTS5, ADH1C, ADORA2A, ADRA1A, ADRB1, AGTR1, AKT2, ALDH1A1, ANGPT1, AP1M1, AP2A2, APEX1, APH1A, APLN, APLNR, AQP4, ARF4, ARHGEF19, ARRB1, ATF5, BAK1, BCL10, BCL2L1, BCL6, BHLHE40, BLNK, BMAL1, BMP4, BMP6, CACNB2, CCN1, CCNE1, CDH16, CDH2, CDKN1A, CEBPB, CERK, CILP, CLOCK, CNOT11, COL15A1, COL1A1, COL3A1, COX10, CXCR4, CYGB, CYP2U1, DARS2, DDX1, DGAT2, DNAJA1, DNAJB2, DOK7, DTX4, EEF2K, EFNB1, EIF4G3, ELK3, EPHA4, EPM2A, ETS1, EXT1, FGF11, FGF13, FLT1, FMO1, FOXO3, GADD45A, GCK, GCLM, GLUL, GNG11, GPT2, GRK5, GSTA3, HMGA1, HMOX1, HNRNPD, HTRA1, IDH1, IFIT1, IL18R1, IL1R1, IL2RA, IL33, INHBB, ITGA1, ITGB6, JAK2, KCNH2, KDR, LCLAT1, LRRC8D, LY96, MAP2K6, MAP3K6, MAPK10, MAPK11, MAPT, MEF2A, MMP13, MMP14, MSMO1, NKX2-5, NMB, NOCT, NSUN4, NT5C, NT5M, NUDT15, ORC3, PAK4, PDE7B, PDGFD, PDIA3, PGM2, PIK3C3, PIK3R1, POLE, POR, PPP1R14C, PPP1R3A, PPP2R3A, PRKCE, PRPF19, PSMD11, PTGR2, PYGO1, RELA, RELB, RFC3, RHOB, RXRG, SELENOT, SLC2A4, SOD3, SQLE, TAF11, TCF3, TGFB1, THBD, TICAM1, TUBA8, UFSP1

Column: NIHMS1870531-supplement-10.xlsx-Young_IPA_Output-Unnamed_6
Caption: housekeeping genes, including Gapdh and Rplp0, were significantly more variable with age across tissues (**Table S8**)
Genes (143): ACTB, ACTG1, ADAM15, ADCYAP1R1, ADRB1, AKT2, ALDH1A1, ANXA5, AP1M1, AP2A2, APLN, APLNR, ARHGEF19, ARRB1, ATF5, BCL10, BCL2L1, BCL6, BIK, BLNK, BMAL1, BMP4, BMP6, CACNB2, CCNE1, CD163, CD55, CDC25B, CDH19, CDH2, CDKN1A, CEBPB, CHMP2B, CHRNB1, CHST1, CLDN5, CLOCK, CNOT9, COL15A1, COL1A1, COL3A1, COL5A3, CRADD, CSNK1G2, CX3CL1, CXCR4, CYP2U1, DHRS3, DNAJA2, DNAJB4, DNM1, DUSP16, EDN1, EEF2K, EGR1, ELK3, EPM2A, ETS1, EXTL2, FANCB, FGF13, FGF16, FLT1, FMO2, FOXO3, FSCN1, GADD45A, GAS2, GCK, GHR, GLUL, GNG11, GSTA3, HDAC4, HMOX1, HSPB1, IDE, IFIT3, IL13RA1, IL18R1, IL1R1, IL2RA, IL33, ITGA1, ITGB6, JAK2, JMJD6, KDR, KLF9, LCLAT1, LRRC8C, LSM11, MAGI1, MAP2K6, MAP3K6, MAPK10, MAPK11, MAPT, MITF, MMP17, MPRIP, NCK2, NEIL2, NR2F6, NT5C, NXN, OAS1, PAK4, PDGFD, PDIA3, PIAS1, PIK3C3, PIK3R1, POLE, POLE4, PPP1R14C, PPP1R3A, PPP1R3C, PPP2R3A, PPP2R5A, PRKCE, PSMD11, PTGR2, RASD2, RELA, RELB, RFNG, RHOBTB1, RPS6KA5, SLC19A1, SNIP1, SNTA1, SQLE, SQSTM1, TCF3, TCF4, TGFB1, TNFRSF10A, TNFRSF12A, TP53, TSEN15, TUBA1A, XDH

Column: NIHMS1870531-supplement-10.xlsx-Young_IPA_Output-Unnamed_7
Caption: housekeeping genes, including Gapdh and Rplp0, were significantly more variable with age across tissues (**Table S8**)
Genes (140): ACTG1, ADAM19, ADGRL4, AGTR1, AKT2, ALDH1A1, AP2A2, APLNR, ARF4, ARHGAP26, BAK1, BCL2L1, BCL6, BHLHE40, BLNK, BMP4, CACNB2, CCN1, CD163, CD38, CDH16, CDH2, CDKN1A, CEBPB, CHAC1, CHRNB1, CHST1, CITED2, CLDN5, CLOCK, COL1A1, COL28A1, COL3A1, COL5A3, CSNK1G2, CX3CL1, CX3CR1, CXCR4, DNAJA1, DNAJB2, DNM1, DNM3, DUSP16, DUSP8, EFNB1, EGR1, EIF4G3, EPM2A, ETS1, FANCB, FBXW7, FGF11, FGF16, FLOT2, FLT1, FOXO3, FXN, GADD45A, GADD45G, GAS2, GHR, GJA1, GNG11, GSTA3, GTF2A1, HDAC4, HDAC5, HMOX1, HNRNPK, HR, HRH2, HSPB1, HSPB3, IL1R1, IL2RA, IL33, ITGA1, ITGB6, JAK2, KDR, KEAP1, LDLR, LRRC8D, LY96, MAP2K6, MAP3K6, MAPK10, MAPK11, MAPT, MAX, MCF2L, MEF2A, METAP2, MMP13, MPRIP, MYLK3, NCK2, NKX2-5, NT5C, PAK4, PARP2, PDGFD, PDIA3, PDLIM7, PIK3C3, PIK3R1, PNPLA7, POLE, POR, PPP1R3A, PPP1R3C, PPP2R3A, PPP2R5A, PRKCE, PRKG1, PTPA, RARS1, RASD2, RELA, RELB, RFC1, RHOB, RHOC, RORC, RPS6KA5, RRAS2, SELENOT, SERPINF1, TCF4, TCF7L2, TGFB1, THBD, TICAM1, TIMP3, TP53, TUBA8, UBE2D2, UBE2Z, UBTF, XDH

Column: NIHMS1870531-supplement-10.xlsx-Young_IPA_Output-Unnamed_8
Caption: housekeeping genes, including Gapdh and Rplp0, were significantly more variable with age across tissues (**Table S8**)
Genes (132): ADAM23, ADORA1, AKT2, AOC3, AP3M1, APEX1, ARHGAP26, BCL2L1, BLNK, BMP6, CACNB2, CCNE1, CDH19, CDH4, CDKN1A, CEBPB, CITED2, COL15A1, COL28A1, COL3A1, COL5A3, COX10, CSNK1G2, CXCR4, CYP2U1, DNAJA2, DNAJB4, DNM3, DUSP18, EDN1, EED, EGR1, EIF5, ELAVL1, ENTPD7, EPHA4, EPM2A, ETS1, F3, FBXW7, FDFT1, FGF11, FGF13, FIG4, FLT1, FMO1, FOXO3, FSCN1, GADD45A, GADD45G, GCK, GHR, GJA1, GLUL, GNG11, GOSR2, GSTA3, HDAC4, HDAC5, HSPB1, HSPB3, IL13RA1, IL18R1, IL1R1, IL33, ITGA1, ITGB6, JAK2, KCNH2, LY96, MAP2K6, MAPK10, MAPK11, MAPT, MAX, MEF2A, MPRIP, NCK2, NFIL3, NKX2-5, NR3C2, NRF1, NT5C, NXN, OAS1, ORAI2, PAK4, PDCD4, PDE7B, PDGFD, PDIA3, PDXK, PHF10, PHKG1, PIK3C3, PIK3R1, PIM1, PLPP5, PPP1R14C, PPP1R3C, PPP2R3A, PPP2R5A, PRKAB1, PRKCE, PTPA, RAD21, RASD2, RELA, RELB, RFC1, RFC3, RGS2, RHOB, RHOBTB1, RHOJ, RORC, RPS6KA5, RRAS2, SLC2A4, TCF3, TCF7L2, TGFB1, TIMP3, TIMP4, TP53, TUBA1A, TUBB2A, UBC, UBE2F, VPS37C, WEE1, WWP2

Column: NIHMS1870531-supplement-10.xlsx-Young_IPA_Output-Unnamed_9
Caption: housekeeping genes, including Gapdh and Rplp0, were significantly more variable with age across tissues (**Table S8**)
Genes (111): ADAMTS12, ADORA2A, APEX1, APLNR, ARRB1, BMP4, CD55, CDC25B, CDH2, CHRNB1, CIART, CLDN5, CLOCK, COL1A1, COL3A1, COL4A1, DHRS3, DNAJB2, DSC2, DUSP7, EDN1, ELAVL1, ELK3, F3, FGF11, FGF13, FGF16, FKBP5, FLT1, FMO1, FMO2, FOXO3, GADD45G, GHR, GJA1, GLG1, GNG11, HDAC4, HDAC5, HIF3A, HMOX1, HNRNPD, HSPB1, HSPB3, IDH1, IL16, IL18R1, IL1R1, IL33, IP6K2, ITGA1, ITGB6, JAK2, KDR, KPNA2, MAP2K6, MAP3K6, MAPK10, MAPK11, MAX, MEF2A, MICAL1, MPRIP, MYCN, MYLIP, NDEL1, NFE2L2, NOCT, NR3C2, PAK4, PDGFD, PDIA3, PIAS1, PIK3C3, PIK3R1, PIM1, PMEPA1, PPP1R14C, PPP1R3A, PPP2R3A, PPP2R5A, PRKAB1, PRKCE, PRPF19, PTPA, RASD2, RELA, RELB, RFC1, RFC3, RHOB, RHOBTB1, RHOC, RND1, RPS6KA5, RRAS2, RXRG, SERPINF1, SLC19A1, SLC2A4, TCF4, TCF7L2, TGFB1, THBS1, TP53, TUBA8, UBC, UBE2T, VPS37B, XDH, ZNF346

Column: NIHMS1870531-supplement-10.xlsx-Young_IPA_Output-Unnamed_10
Caption: housekeeping genes, including Gapdh and Rplp0, were significantly more variable with age across tissues (**Table S8**)
Genes (109): ADAMTS4, ADRA1A, BMP6, CACNB2, CDH4, CDKN1A, CIRBP, COL1A1, COL28A1, COL3A1, COL4A1, COL4A2, CX3CL1, DNAJB4, DNM1, DSG2, DUSP8, EEF2K, EGR1, ETS1, FGF13, FGF16, FMO2, FOXO3, GCK, GJA1, GJC1, GOSR2, GRK5, GSTA3, HDAC4, HDAC5, HMOX1, HRH2, HSPB1, HTRA1, IDE, IFIT3, IL13RA1, IL18R1, IL1R1, IL2RA, IL33, ITGA1, ITGB6, JAK2, KDR, KEAP1, LAMTOR3, MAP2K6, MAP3K6, MAPK10, MAPK11, MEF2A, MITF, MMP13, MPRIP, MYCN, NCK2, NFE2L2, NOCT, NT5C, PAK4, PARP2, PDGFD, PDIA3, PDIA6, PIK3C3, PIK3R1, PIM1, PPP1R14C, PPP1R3A, PPP1R3C, PPP2R3A, PPP2R5A, PRKAB1, PRKCE, PRKG1, PRPF40A, PSMD11, PTPA, RASD2, RCAN1, RELA, RELB, RFC3, RHOB, RHOBTB1, RHOC, RHOJ, RND2, RORC, RRAS2, RXRG, SEMA3B, SHC2, SLC19A1, SLC2A4, SPHK2, TCF3, TCF7L2, TGFB1, TICAM1, TP53, TUBB2A, UBE2Z, VEGFC, VPS37C, WEE1

Column: NIHMS1870531-supplement-10.xlsx-Young_IPA_Output-Unnamed_11
Caption: housekeeping genes, including Gapdh and Rplp0, were significantly more variable with age across tissues (**Table S8**)
Genes (91): ADAMTS5, ADRB1, CCNE1, CEBPB, CLOCK, COL3A1, COL4A2, COL5A2, COL5A3, CSNK1G2, CXCR4, DNM3, EFNB1, ELAVL1, EPHX1, EPM2A, ETS1, FGF16, FOXO3, GHR, GNG11, GSTA3, HDAC4, HDAC5, HMOX1, HRH2, HSPB3, IL18R1, IL1R1, IL2RA, IL33, ITGB6, JAK2, KDR, KEAP1, LASP1, MAP2K6, MAP3K6, MAPK10, MAPK11, MAPT, MED10, MKNK2, MMP13, MMP14, MPRIP, NAMPT, NFE2L2, NFIL3, NOCT, NPC1, NT5C, NUDT15, PAK4, PDIA3, PIK3C3, PIK3R1, PPP1R14C, PPP1R3A, PPP1R3C, PPP2R3A, PPP2R5A, PRKAB1, PRKCE, PRKG1, PTPA, RASD2, RELA, RELB, RHOB, RHOBTB1, RHOC, RHOJ, RND1, RRAS2, RXRG, S1PR4, SLC19A1, SOX18, SREBF2, TAF11, TCF3, TCF4, TEC, TGFB1, THBD, TP53, TP63, UBC, VASP, WWTR1

Column: NIHMS1870531-supplement-10.xlsx-Young_IPA_Output-Unnamed_12
Caption: housekeeping genes, including Gapdh and Rplp0, were significantly more variable with age across tissues (**Table S8**)
Genes (85): ADAMTS9, AGTR1, CDC25B, COL4A1, COL5A2, COL5A3, CRY1, CSNK1G2, EDN1, EED, EPHA4, EPM2A, FGF11, FKBP5, GJA1, GLG1, GNG11, HDAC5, IL18R1, IL1R1, IL33, ITGA1, ITGB6, JAK2, KDR, LAMTOR3, LYRM4, MAP2K6, MAPK10, MAPK11, MAPT, MAX, MMP13, MMP17, MPRIP, MYCN, MYLK3, NFE2L2, NR1D1, NUDT15, OAS1, PAK4, PARP2, PDGFD, PDIA3, PHF10, PIK3C3, PIK3R1, PPM1K, PPP1R3A, PPP1R3C, PPP2R3A, PPP2R5A, PRKAB1, PRKCE, PTPA, RASD2, RELA, RELB, RHOB, RHOBTB1, RHOC, RHOJ, RND1, RND2, RPS6KA5, RRAS2, RXRG, SELENOT, SMARCC1, SOX4, TBL1XR1, TCF3, TCF4, TCF7L2, TEK, TGFB1, THBS1, THRA, TP53, UBC, UBE2D2, VEGFC, XBP1, ZFP36L1

Column: NIHMS1870531-supplement-10.xlsx-Young_IPA_Output-Unnamed_13
Caption: housekeeping genes, including Gapdh and Rplp0, were significantly more variable with age across tissues (**Table S8**)
Genes (85): AKT2, APLNR, CDK17, COL4A2, COL5A3, CRY2, EDN1, ELK3, FGF11, FGF13, FMO1, FOXO3, GOSR2, GTF2A1, HMOX1, IL1R1, IL2RA, IL33, ITGB6, JAK2, KDELR3, KDR, MAGI1, MAP2K6, MAP3K6, MAPK10, MAPK11, MAX, MEF2A, MMP13, MMP14, MYLK3, NCK2, NR2F6, NT5C, NUP62, PAK4, PDE7B, PDIA3, PDIA6, PECAM1, PER2, PFKFB3, PIK3C3, PIK3R1, POT1, PPP1R14C, PPP1R3C, PPP2R3A, PPP2R5A, PRDM1, PRKAB1, PRKCE, PRKG1, PRR5, PTPA, RASD2, RBBP7, RELA, RELB, RHOBTB1, RHOC, RHOJ, RND1, RND2, RNF8, RPL13A, RRAS2, RXRG, SERPINF1, SLC2A4, SLC9A3, SOX9, STRADA, TCF3, TCF4, TCF7L2, TEK, TGFB1, THRA, TICAM1, TNFRSF10A, TP53, UBE2F, WEE1

Column: NIHMS1870531-supplement-10.xlsx-Young_IPA_Output-Unnamed_14
Caption: housekeeping genes, including Gapdh and Rplp0, were significantly more variable with age across tissues (**Table S8**)
Genes (73): AP1M1, APEX1, APLNR, ARHGEF19, BMP4, CDKN1A, COL5A2, DBP, ETS1, FGF13, FGF16, FLT1, GCLM, GNG11, IL13RA1, IL33, ITGA1, KEAP1, LY96, MAP2K6, MAPK10, MAPK11, MAPT, MEF2A, MKNK2, MMP13, MMP14, MMP17, MPRIP, MYLK3, NEDD9, NKX2-5, NT5C, ORAI2, PAK4, PDGFD, PHF10, PIK3C3, PIK3R1, PLXND1, PPM1K, PPP1R16B, PPP2R3A, PPP2R5A, PRKAB1, PRKCE, PRKG1, PTPA, RASD2, RBBP7, RCAN1, RELA, RELB, RGS2, RHOB, RHOC, RHOJ, RND1, RND2, RPS6KA5, RRAS2, RXRG, SHC2, TCF3, TCF4, TCF7L2, TEC, TGFB1, TIMP3, TP53, TUBA1A, UBE2T, VEGFC

Column: NIHMS1870531-supplement-10.xlsx-Young_IPA_Output-Unnamed_15
Caption: housekeeping genes, including Gapdh and Rplp0, were significantly more variable with age across tissues (**Table S8**)
Genes (65): APLNR, BMP6, COL5A3, FGF16, FOXO3, GNG11, GSTA3, IL18R1, IL1R1, ITGA1, ITGB6, JAK2, MAP2K6, MAPK11, MAPT, MEST, MKNK2, MMP13, MMP17, MPRIP, MTF1, NFE2L2, NKX2-5, PAK4, PDE7B, PDGFD, PDIA3, PIK3C3, PIK3R1, PPM1K, PPP1R14C, PPP1R3A, PPP2R5A, PRKAB1, PRKCE, PRKG1, PTPA, RASD2, RBBP7, RELA, RELB, RHOB, RHOBTB1, RHOJ, RND1, RND2, RPS6KA5, RRAS2, S1PR4, SENP7, SESN1, SLC2A4, SOD3, SWAP70, TCF4, TCF7L2, TEK, TGFB1, TIMP4, TP53, TP63, TUBA8, UBE2Z, VASP, VEGFC

Column: NIHMS1870531-supplement-10.xlsx-Young_IPA_Output-Unnamed_16
Caption: housekeeping genes, including Gapdh and Rplp0, were significantly more variable with age across tissues (**Table S8**)
Genes (70): ARRB1, BCL10, CACNB2, CX3CR1, CXCR4, EDN1, GADD45A, GHR, HDAC4, HERPUD1, HLF, IL1R1, IL33, JAK2, KDR, LDLR, MAP2K6, MAP3K6, MAPK10, MFGE8, MMP13, MMP14, NAMPT, NRF1, NT5C, ORAI2, PDGFD, PDIA3, PECAM1, PIK3C3, PIK3R1, PIM1, PPP1R14C, PPP1R16B, PPP1R3C, PRKAB1, PRKCE, PRKG1, PSMD11, PTGR2, PTPA, RASD2, RELA, RELB, RFC1, RGS2, RHOB, RHOBTB1, RHOC, RND1, RND2, RPS6KA5, RRAS2, S1PR4, SLC19A1, SLC29A3, SLC2A4, SOD3, SOX9, SPHK2, SQSTM1, TCF3, TCF7L2, TGFB1, THBS1, TNFRSF12A, TP53, TUBB2A, USP2, VEGFC

Column: NIHMS1870531-supplement-10.xlsx-Young_IPA_Output-Unnamed_17
Caption: housekeeping genes, including Gapdh and Rplp0, were significantly more variable with age across tissues (**Table S8**)
Genes (52): CX3CR1, EED, EFNB1, GADD45G, GNG11, HDAC5, HMOX1, IL2RA, ITGA1, LY96, MAP2K6, MAPK10, MAPK11, MMP13, MMP14, MMP17, MYO1E, NFE2L2, PDIA3, PFKFB1, PGP, PIK3C3, PIK3R1, PPP1R16B, PPP1R3A, PPP2R3A, PRKAB1, PRKCE, PTPA, PYGO1, RASD2, RASGRP3, RELA, RELB, RFC3, RHOB, RHOBTB1, RHOC, RHOJ, RND2, RPS6KA5, RRAS2, SHC2, SPCS2, SPTA1, SREBF2, TBL1XR1, TCF4, TEC, TGFB1, TICAM1, TP53

Column: NIHMS1870531-supplement-10.xlsx-Young_IPA_Output-Unnamed_18
Caption: housekeeping genes, including Gapdh and Rplp0, were significantly more variable with age across tissues (**Table S8**)
Genes (46): CX3CR1, EGR1, EPHA4, GPR107, HBP1, HDAC4, ITGA1, ITGB6, JAK2, KEAP1, MKNK2, MMP13, MMP14, MMP17, NFE2L2, PDGFD, PFKFB3, PHKG1, PIK3C3, PIK3R1, PPP1R3A, PPP1R3C, PPP2R3A, PPP2R5A, PRKCE, PRKG1, RASD2, RELA, RELB, RHOB, RHOBTB1, RHOC, RHOJ, RND1, RRAS2, SERPINF1, SRP72, TCF3, TCF7L2, TGFB1, TICAM1, TIMP3, TP53, TUBA1A, VCAN, VEGFC

Column: NIHMS1870531-supplement-10.xlsx-Young_IPA_Output-Unnamed_19
Caption: housekeeping genes, including Gapdh and Rplp0, were significantly more variable with age across tissues (**Table S8**)
Genes (44): FLT1, FOXO3, GNG11, GPR146, HDAC5, ITGB6, JAK2, MAP2K6, MAPK10, NFIL3, PDGFD, PECAM1, PHF10, PIK3C3, PIK3R1, PPP1R14C, PPP1R3C, PPP2R3A, PPP2R5A, PPP5C, PRKAB1, RASD2, RELA, RELB, RHOB, RHOBTB1, RHOC, RHOJ, RND1, RND2, RRAS2, RXRG, SHC2, SLC19A1, TCF3, TCF4, TGFB1, TIMP4, TP53, TUBA1A, TUBA8, UBC, VEGFC, WWTR1

Column: NIHMS1870531-supplement-10.xlsx-Young_IPA_Output-Unnamed_20
Caption: housekeeping genes, including Gapdh and Rplp0, were significantly more variable with age across tissues (**Table S8**)
Genes (43): GHR, GNG11, HMOX1, HRH2, HSPB1, IL13RA1, ITGA1, JAK2, KDR, MAPK11, NFE2L2, NR1D1, PIK3C3, PIK3R1, PPP1R3A, PPP2R3A, PPP2R5A, PRKAB1, PRKCE, PTPA, RCAN1, RELA, RELB, RHOB, RHOBTB1, RHOC, RHOJ, RND1, RND2, RORC, RRAS2, SHC2, SMARCC1, SOX9, TCF3, TCF4, TCF7L2, TUBA8, TUBB2A, VASP, VEGFC, WIPI1, XBP1

Column: NIHMS1870531-supplement-10.xlsx-Young_IPA_Output-Unnamed_21
Caption: housekeeping genes, including Gapdh and Rplp0, were significantly more variable with age across tissues (**Table S8**)
Genes (34): GNG11, GPR107, HRH2, HSPB3, ITGB6, KLF9, LAMTOR3, MMP13, NR1D2, PIK3C3, PIK3R1, PPP1R3C, PPP2R3A, PPP2R5A, PPP5C, PRKCE, PRKG1, RASD2, RELA, RELB, RHOBTB1, RHOC, RHOJ, RND1, RND2, RRAS2, SHC2, TCF3, TCF7L2, TGFB1, THBS1, TP53, TUBB2A, UBC

Column: NIHMS1870531-supplement-10.xlsx-Young_IPA_Output-Unnamed_22
Caption: housekeeping genes, including Gapdh and Rplp0, were significantly more variable with age across tissues (**Table S8**)
Genes (35): GPR107, GPR146, IL13RA1, ITGA1, JAK2, MAP2K6, MICAL1, NR3C2, NT5C, PIK3R1, PPAT, PPP2R3A, PPP2R5A, PPP5C, PRKCE, PTGFR, PTPA, RASD2, RELA, RHOC, RHOJ, RND1, RND2, RORC, RPS6KA5, RRAS2, SHC2, TCF3, TCF4, TEK, TGFB1, THBS1, UBC, VEGFC, ZBTB16

Column: NIHMS1870531-supplement-10.xlsx-Young_IPA_Output-Unnamed_23
Caption: housekeeping genes, including Gapdh and Rplp0, were significantly more variable with age across tissues (**Table S8**)
Genes (32): GPR146, GRK5, IL18R1, ITGB6, MAP2K6, MAPK10, MMP13, PDIA3, PFKFB1, PPM1K, PPP1R14C, PPP2R5A, PRKCE, PTPA, RASD2, RELA, RELB, RHOJ, RND1, RND2, RRAS2, RXRG, SHC2, SLC2A4, TCF4, TCF7L2, TEC, TGFB1, TICAM1, TUBA1A, VEGFC, WEE1

Column: NIHMS1870531-supplement-10.xlsx-Young_IPA_Output-Unnamed_24
Caption: housekeeping genes, including Gapdh and Rplp0, were significantly more variable with age across tissues (**Table S8**)
Genes (27): HRH2, IL1R1, MAP2K6, MAPK10, MAPK11, MMP14, PER1, PHF10, PPP1R3A, PPP2R3A, PTPA, RASD2, RELA, RELB, RND1, RND2, RPS6KA5, RRAS2, SHC2, SLC2A4, TCF3, TCF7L2, TGFB1, TNFRSF10A, TUBA8, VEGFC, WWTR1

Column: NIHMS1870531-supplement-10.xlsx-Young_IPA_Output-Unnamed_25
Caption: housekeeping genes, including Gapdh and Rplp0, were significantly more variable with age across tissues (**Table S8**)
Genes (24): IL2RA, KCNH2, KDR, MAPK11, MAX, MMP13, MMP17, MRC2, PER2, PIK3C3, PPP1R3C, PPP2R5A, RASD2, RELB, RND2, RRAS2, TCF3, TCF4, TEK, TGFB1, TIMP3, TP53, TUBB2A, VEGFC

Column: NIHMS1870531-supplement-10.xlsx-Young_IPA_Output-Unnamed_26
Caption: housekeeping genes, including Gapdh and Rplp0, were significantly more variable with age across tissues (**Table S8**)
Genes (23): IL33, MAP2K6, MMP13, MYLK3, NCK2, PAK4, PDIA3, PER3, PIK3R1, PPP2R3A, PRKAB1, RELA, RPS6KA5, RRAS2, SHC2, SOD3, TCF4, TCF7L2, TP53, TSPAN2, VASP, VEGFC, WWTR1

Column: NIHMS1870531-supplement-10.xlsx-Young_IPA_Output-Unnamed_27
Caption: housekeeping genes, including Gapdh and Rplp0, were significantly more variable with age across tissues (**Table S8**)
Genes (19): ITGA1, MAP3K6, MMP14, NTN4, PAK4, PDCD4, PIK3C3, PPP2R5A, PRKAB1, PTPA, RELB, RRAS2, SHC2, SQSTM1, TBL1XR1, TCF7L2, TGFB1, TSPAN4, VEGFC

Column: NIHMS1870531-supplement-10.xlsx-Young_IPA_Output-Unnamed_28
Caption: housekeeping genes, including Gapdh and Rplp0, were significantly more variable with age across tissues (**Table S8**)
Genes (16): ITGB6, MAPK10, MMP17, PAK4, PDGFD, PIK3C3, PIK3R1, PRKCE, RAB6A, RASD2, RRAS2, SQSTM1, TGFB1, TP53, VASP, VEGFC

Column: NIHMS1870531-supplement-10.xlsx-Young_IPA_Output-Unnamed_29
Caption: housekeeping genes, including Gapdh and Rplp0, were significantly more variable with age across tissues (**Table S8**)
Genes (15): JAK2, MAPK11, PDGFD, PIK3C3, PIK3R1, PRKCE, PRKG1, PTGFR, RAB8A, RELA, SOD3, TGFB1, TNS2, TP53, TRIM63

Column: NIHMS1870531-supplement-10.xlsx-Young_IPA_Output-Unnamed_30
Caption: housekeeping genes, including Gapdh and Rplp0, were significantly more variable with age across tissues (**Table S8**)
Genes (14): MAP2K6, MEF2A, PDIA3, PIK3C3, PIK3R1, PRKCE, PTGFR, PTPA, RASD2, RPS6KA5, SLC2A4, TP53, VASP, VEGFC

Column: NIHMS1870531-supplement-10.xlsx-Young_IPA_Output-Unnamed_31
Caption: housekeeping genes, including Gapdh and Rplp0, were significantly more variable with age across tissues (**Table S8**)
Genes (12): MAP3K6, MYLK3, PIK3C3, PIK3R1, PRKCE, PTGFR, RASD2, RELA, RORC, RRAS2, SMARCC1, ZFP36L1

Column: NIHMS1870531-supplement-10.xlsx-Young_IPA_Output-Unnamed_32
Caption: housekeeping genes, including Gapdh and Rplp0, were significantly more variable with age across tissues (**Table S8**)
Genes (10): MAPK10, PAK4, PIK3R1, RASD2, RELB, RLIM, RPS6KA5, RRAS2, RXRG, STRADA

Column: NIHMS1870531-supplement-10.xlsx-Young_IPA_Output-Unnamed_33
Caption: housekeeping genes, including Gapdh and Rplp0, were significantly more variable with age across tissues (**Table S8**)
Genes (9): MAPK11, PDE7B, PLXND1, RBBP7, RELA, RHOB, RRAS2, S1PR4, SMARCC1

Column: NIHMS1870531-supplement-10.xlsx-Young_IPA_Output-Unnamed_34
Caption: housekeeping genes, including Gapdh and Rplp0, were significantly more variable with age across tissues (**Table S8**)
Genes (9): MEF2A, PIK3C3, PMPCA, RELA, RELB, RHOBTB1, S1PR4, SHC2, TAF11

Column: NIHMS1870531-supplement-10.xlsx-Young_IPA_Output-Unnamed_35
Caption: housekeeping genes, including Gapdh and Rplp0, were significantly more variable with age across tissues (**Table S8**)
Genes (9): MKNK2, PIK3R1, PRKCE, RELB, RHOB, RHOC, SHC2, SPHK2, TGFB1

Column: NIHMS1870531-supplement-10.xlsx-Young_IPA_Output-Unnamed_36
Caption: housekeeping genes, including Gapdh and Rplp0, were significantly more variable with age across tissues (**Table S8**)
Genes (8): NKX2-5, PREX1, RASD2, RHOBTB1, RHOJ, RPS6KA5, TGFB1, TSC22D3

Column: NIHMS1870531-supplement-10.xlsx-Young_IPA_Output-Unnamed_37
Caption: housekeeping genes, including Gapdh and Rplp0, were significantly more variable with age across tissues (**Table S8**)
Genes (6): PDE7B, PRKCE, RHOC, RND1, RRAS2, TP53

Column: NIHMS1870531-supplement-10.xlsx-Young_IPA_Output-Unnamed_38
Caption: housekeeping genes, including Gapdh and Rplp0, were significantly more variable with age across tissues (**Table S8**)
Genes (7): PDIA3, PTGFR, RHOJ, RND2, RRAS2, TCF3, TUBA1A
